Paper: PMC13788985
Gene lists read by software from the paper's tables and supplementary files (Rummagene). Names were converted to human gene symbols, whatever the organism studied; row order is not kept.

Column: v1.xml-Table_1-Unnamed_0
Genes (6): EFS FLG KRT7 KRT19 KRT10 KRT15
